Source: Rummagene, which extracts columns of genes from supplementary tables. Genes are given as human symbols even where the study used another organism, and not in the table's order.

Genes (43): NRXN3, CHUK, PLEKHA1, UBE2E2, HNF1B, ANPEP, ST6GAL1, ZMIZ1, FBXW7, UBAP2, COBLL1, PAM, SPRY2, SLC2A2, KLF14, FTO, SPHKAP, MBNL1, DGKB, IGF2BP2, FAM234A, NDUFAF6, LAMA1, RELN, PROX1, ABCB10, PRAG1, SLC9B2, CMIP, ANKH, TMEM18, ACSL1, HNF4A, SCD5, ABO, NFAT5, ETS1, SOCS2, JAZF1, ARL15, HMGA2, USP3, MTNR1B
Column: 12916_2019_1448_MOESM1_ESM.doc-1-Gene
Caption: many confounding factors (e.g., income, education, marital status, age, gender, and race) (Additional file **1**)  Additional file 1. Supplementary Figures and Tables

Genes (52): SBK1, FRRS1L, HHIP, ETV5, PRKN, GBE1, GPRC5B, EHBP1, FTO, NLRC3, SCARB2, DNAJB4, ZC3H4, CCDC171, ELAVL4, GRID1, LMX1B, INO80E, FPGT-TNNI3K, HIP1, MTCH2, CADM2, FHIT, NUP88, TCF7L2, GRP, NRXN3, TAL1, TRIM66, GNAT2, NT5C2, TMEM18, FIGN, SMG6, KCNK3, RPTOR, RASA2, FOXO3, BDNF, KCTD15, OLIG3, USP37, ASB4, CALCR, HIF1AN, RMC1, MFAP3, MAP2K5, CLIP1, SLC39A8, ILRUN, DNAJC27
Column: 12916_2019_1448_MOESM1_ESM.doc-2-Gene
Caption: many confounding factors (e.g., income, education, marital status, age, gender, and race) (Additional file **1**)  Additional file 1. Supplementary Figures and Tables

Genes (23): CRY2, ELP1, CDKAL1, G6PC2, PROX1, DNLZ, MTNR1B, ARAP1, AMT, FADS1, MRPL33, GCK, OR4S1, DPYSL5, GRB10, GCKR, TCF7L2, WARS1, GLIS3, MADD, IGF2BP2, SLC30A8, ADCY5
Column: 12916_2019_1448_MOESM1_ESM.doc-3-Gene
Caption: many confounding factors (e.g., income, education, marital status, age, gender, and race) (Additional file **1**)  Additional file 1. Supplementary Figures and Tables

Genes (10): HIP1, COBLL1, ARL15, GCKR, MAP3K19, PEPD, TET2, TCF7L2, FTO, RSPO3
Column: 12916_2019_1448_MOESM1_ESM.doc-4-Gene
Caption: many confounding factors (e.g., income, education, marital status, age, gender, and race) (Additional file **1**)  Additional file 1. Supplementary Figures and Tables

Genes (27): HK1, GAS6, FN3KRP, SLC30A8, GCK, SPTA1, ADCY5, ATXN2, ARAP1, HFE, CDT1, G6PC2, SLC2A2, GPX1, ANK1, ERAL1, CERS2, FAM234A, HBS1L, TCF7L2, ABO, FTO, ATP11A, SLC20A2, CDKAL1, ATAD2B, TMPRSS6
Column: 12916_2019_1448_MOESM1_ESM.doc-5-Gene
Caption: many confounding factors (e.g., income, education, marital status, age, gender, and race) (Additional file **1**)  Additional file 1. Supplementary Figures and Tables

Genes (83): TNFAIP3, ALB, PECR, CMIP, NDUFS6, PER2, HNF1B, GBA1, IL2RA, TSHR, DGKB, UPF2, DNAJC3, ERCC3, RBM22, AKR1A1, PEX10, AGFG1, EIF2B3, MTNR1B, RANBP2, AKR1C4, KCNMB2, PRDM2, CYP2E1, NBL1, POLE4, MTMR14, GHRL, RFC1, UBE2J2, SIRT1, INS, AP4B1, CD14, TMEM18, CCNG1, C4BPB, NOTCH2, SF3B5, ABCG5, IGF2BP2, KCNN2, SOCS2, RAMP1, SSR1, TNFRSF18, PLEKHA1, KMT5A, SRF, SH3GLB1, NOS1AP, MSR1, FBXO2, SCN7A, MC4R, CALCRL, ID3, PRKCZ, TOLLIP, TLE1, PLRG1, NRXN3, PROM1, ABO, WFS1, TRIP12, CLPS, GAL, ALDH7A1, ARHGAP10, COBLL1, CTLA4, ARL15, RAD54L, STATH, IL12B, SIPA1, IL15RA, MYB, NPFFR2, PROX1, FTO
Column: 12916_2019_1448_MOESM1_ESM.doc-6-Nearest_gene
Caption: many confounding factors (e.g., income, education, marital status, age, gender, and race) (Additional file **1**)  Additional file 1. Supplementary Figures and Tables

Genes (6): C9orf72, UNC13A, TBK1, TNIP1, SDR9C7, KIF5A
Column: 12916_2019_1448_MOESM1_ESM.doc-7-Gene
Caption: many confounding factors (e.g., income, education, marital status, age, gender, and race) (Additional file **1**)  Additional file 1. Supplementary Figures and Tables

Genes (23): WSCD2, GRB14, HMG20A, TMEM18, LRMDA, IGF2BP2, UBE2E2, ZMIZ1, HNF1B, ETS1, EPC2, NFATC2, PELO, AUTS2, FTO, SLC1A2, NKX6-3, FAF1, CCDC9B, DGKB, HNF4A, SPRY2, FGFR4
Column: 12916_2019_1448_MOESM1_ESM.doc-8-Gene
Caption: many confounding factors (e.g., income, education, marital status, age, gender, and race) (Additional file **1**)  Additional file 1. Supplementary Figures and Tables

Genes (81): FAM234A, ABO, PABPC4L, CYTIP, TMCC1, TLE4, PROX1, NFAT5, HMGA2, FTO, ST6GAL1, LAMA1, SPRY2, MAP3K11, PLEKHA1, RELN, IRS1, MLX, MARK3, FAM13A, LYPLAL1, USP44, TMEM154, ROBO2, LPP, HMG20A, IGF2BP2, RASA1, CMIP, SMARCAD1, BPTF, DSTYK, MC4R, ANK1, UHRF1, PCDH17, ABCC5, PDGFC, DMGDH, TSHZ2, TP53INP1, EP300, UBE2E2, LTK, TCF4, AP3S2, SLC12A8, SLC35D3, JAZF1, JADE2, MAP2K5, RFT1, ACSL1, TLE1, PDHX, TFAP2B, ONECUT1, CEP68, GRP, ITGA1, PRC1, CEBPB, FBXL13, ETS1, ATP2A1, ZBED3, WDR7, PTPN9, SEC16B, SLC2A2, ARL15, ZNF169, MTNR1B, ZMIZ1, QKI, IGF2BP3, NRXN3, HNF1B, COMMD9, USP3, DGKB
Column: 12916_2019_1448_MOESM1_ESM.doc-9-Gene
Caption: many confounding factors (e.g., income, education, marital status, age, gender, and race) (Additional file **1**)  Additional file 1. Supplementary Figures and Tables

Paper: PMC6892209
